Paper: PMC7186701
Gene lists read by software from the paper's tables and supplementary files (Rummagene). Names were converted to human gene symbols, whatever the organism studied; row order is not kept.

Column: atm-08-06-330.nxml--Gene
Caption: on the gene expression, we analyzed the transcriptomes of the transplant tissues by RNA-seq (**Table S1**)  The value of differentially expressed genes in hypouricemiaAK4PTPRCCR1S100A4MUC1LYSTCELF2TSPAN32NAV2C11orf54STK33KCNJ1SLC2A14CLEC7AARHGAP9TRANDRG2SLC9A3R2NLRC5FMNL1TMC8UNC13DTNRC6C-AS1ZBTB7CKIR2DL3DMKNNFKBIDLILRB3UGT1A8KCNJ15ITGB2-AS1GGT1CECR1ABI3BPDDX60SORBS2IL7RVCANPCDHGA1LST1FGD2MYBDSTPARK2IKZF1EF070117METTCRBV2S1ETV1MYO1GGLIPR2TRPM3
Genes (5): ABCC4, ABCG2, SLC17A3, SLC22A12, SLC2A9
